Gene lists read by software from the paper's tables and supplementary files (Rummagene). Names were converted to human gene symbols, whatever the organism studied; row order is not kept.

Genes (6): GAPDH, HCN1, HCN4, KCNA5, TNNC1, TNNT2
Column: NIHMS1658022-supplement-6.docx-0-Gene
Caption: used for normalization in analysis using the ΔΔCt method. Primer sequences are listed in **Table S1**

Paper: PMC7814970
